Paper: PMC9822106 (part 30 of 178)
Source: Rummagene, which extracts columns of genes from supplementary tables. Genes are given as human symbols even where the study used another organism, and not in the table's order.

Column: pcbi.1010761.s009.xlsx-Endo_GEMs-V3247
Genes (27): YY1AP1, SYCE1L, C3orf38, DPF2, SEC24B, ZNF117, RCBTB2, MYLIP, RAPGEF1, CD302, NFX1, RLF, ZBTB48, PUM1, DYSF, PIDD1, BIRC3, IRAK4, GASK1B, RCN3, ATE1, SPOPL, DENND3, TIA1, GPAT3, PGF, ZNF682

Column: pcbi.1010761.s009.xlsx-Endo_GEMs-V3248
Genes (26): AVL9, FCRL2, SLCO3A1, NRL, ZFYVE27, DCAKD, PHKB, MLYCD, ZNG1E, LTO1, CLK4, ACAA2, PPP1R3D, PMP22, GIMAP5, IQCB1, NBPF11, RSAD1, GNGT2, TRIOBP, SRGAP2C, NR2C2, FYRD1, PANK4, WASHC4, INHBA

Column: pcbi.1010761.s009.xlsx-Endo_GEMs-V3249
Genes (27): DOT1L, GABPB2, BRD3, IFIT5, RAP2C, SOS1, DHX40, SOS2, MYADM, ADGRL4, ZSWIM9, ST6GALNAC3, KIAA0040, OTULIN, NRF1, DNAJB4, PRPF3, RNGTT, PPP1R35, H1-4, KRIT1, RPS27, EVI5, CCNL2, LIMD1, GABARAPL1, FN1

Column: pcbi.1010761.s009.xlsx-Endo_GEMs-V3250
Genes (27): ARSG, SPRR2E, ZNF148, SIPA1L3, NSUN5, PECAM1, TMLHE, ID1, WARS1, AHNAK2, MBTD1, GPR162, ZNF429, YY1AP1, FBXL17, DENND6A, ZNF747, DGKQ, MBOAT7, ASXL1, DNAJC10, TRMO, MTERF2, BBS2, KIAA0040, H1-4, SMG7

Column: pcbi.1010761.s009.xlsx-Endo_GEMs-V3251
Genes (29): NCOA4, ARL4A, NECTIN2, PARP15, SPTLC2, CCNT2, S100A16, RIC8B, CENPW, LBH, ALKBH6, GCC1, EZH1, GATA3, MED1, MAP1LC3A, RRAD, HIPK3, ZNF570, USP38, SEC31B, RFFL, ATG2B, BMPR2, NCOA3, CALCOCO1, GBP1, LRRC8C, RAPGEF1

Column: pcbi.1010761.s009.xlsx-Endo_GEMs-V3252
Genes (26): TRIM46, FHL3, CEP350, ITGA2, TMEM267, B4GALT1, CEBPB, SNX9, MSRB1, MSR1, ING3, SESN1, PPP1R10, DNAJC10, IL13RA2, RNF138, SAMD1, AKT2, ARPIN, MRI1, ITK, SESTD1, PIP, ATOSB, ARRDC4, TSPYL2

Column: pcbi.1010761.s009.xlsx-Endo_GEMs-V3253
Genes (25): NR2C2, CUTC, MKLN1, LRRC27, ATG9A, VPS13B, IQSEC1, TMEM62, KLF9, KMT5B, KIAA0513, VPS50, MLYCD, SNTB2, TMEM204, LAPTM4A, C17orf67, NECTIN4, CTBS, SIPA1L3, MLKL, ZNF814, DDX60L, RCSD1, ERO1A

Column: pcbi.1010761.s009.xlsx-Endo_GEMs-V3254
Genes (28): ZNF14, CDKAL1, TLE3, SFSWAP, SIPA1L1, GLE1, WWP2, SHD, TTYH3, ZDHHC6, WASHC1, TRAF3, LETMD1, CWF19L1, MIDEAS, PILRB, HARBI1, MGLL, NUDT16, ADAM19, CWC25, LYPLAL1, CTLA4, ALG12, HYCC2, GNPAT, GIMAP6, CHST2

Column: pcbi.1010761.s009.xlsx-Endo_GEMs-V3255
Genes (27): IVNS1ABP, ZNF778, ARNT, IL11RA, NOTCH4, PGF, VCPIP1, ZNF787, GADD45A, RBBP5, TOP2B, HERC4, NAF1, WBP1, POLK, PRKACA, IRF2BP2, DCAF1, SMG5, ECE1, RAD51D, FAM91A1, NPHP3, GIMAP6, PPP1R9B, IFIT1, SUPT3H

Column: pcbi.1010761.s009.xlsx-Endo_GEMs-V3256
Genes (28): HPS3, TOGARAM1, KRTDAP, POMC, TNKS, ETV1, RARA, QTGAL, SGIP1, FANCB, CPT1A, CHM, BEX3, STX12, WWTR1, CFB, CRY1, PFKFB4, ZFP90, PLPP5, EPM2AIP1, KCTD2, VAMP4, NECTIN2, NGDN, FAM43A, EXD3, TCAF2

Column: pcbi.1010761.s009.xlsx-Endo_GEMs-V3257
Genes (22): PDE7B, ANXA1, GNB4, DSP, PNPLA8, TSHZ2, RB1, CCDC97, SLC16A4, DIPK2B, ZSWIM8, PHLPP2, TACC3, TBC1D2B, SPTBN1, C1orf56, GPX1, RNF4, GCA, MT2A, ANKRA2, MAP2K4

Column: pcbi.1010761.s009.xlsx-Endo_GEMs-V3258
Genes (27): PANK2, BLOC1S6, CXADR, TFDP2, BAG3, TTC31, WARS1, ZNF77, SNAPC1, ZNF770, ZNF254, PSPC1, GOLGB1, PGD, FILIP1, ARMC5, SDCBP2, ZBED5, SNTB2, TMED8, CCL20, BRCC3, TAF1C, ZBTB11, CCDC159, ZNF76, ZNF587B

Column: pcbi.1010761.s009.xlsx-Endo_GEMs-V3259
Genes (27): ATXN1, PABIR3, IFIT3, CAPN12, SLC60A2, ORMDL3, LIMK1, NLK, STAT6, SLC7A5, LIMS2, RAB31, RNF146, VCAM1, OGG1, LY96, TET2, PPIC, COL4A2, LILRB1, XRCC4, SLC25A20, ALG13, RAB3GAP1, AKR1C3, STAMBPL1, ARL5B

Column: pcbi.1010761.s009.xlsx-Endo_GEMs-V3260
Genes (28): EPHA2, EGFL7, PIK3CA, MSI2, N4BP1, KLF11, SP140L, MTRFR, EMILIN1, TVP23C, PARD6B, SUPT20H, CNTRL, PMP22, SPATA6, DBF4B, ZNF738, SLC25A37, KMT2D, ZNF550, ACYP2, MYC, HCFC1, TCHP, ASRGL1, SKIC3, TNFAIP3, IRAK2

Column: pcbi.1010761.s009.xlsx-Endo_GEMs-V3261
Genes (26): SLC2A6, CCND2, KCTD18, ZNF500, RASSF7, CCDC28A, FAM53B, KRT6A, LRRC28, CCL20, EXOSC6, GGT1, TNFRSF10D, ITPRID2, TOP2B, SMARCC2, LLGL2, SMIM8, SEMA7A, TBC1D19, EMCN, ATXN1, CTSD, MYL2, CRKL, NUP98

Column: pcbi.1010761.s009.xlsx-Endo_GEMs-V3262
Genes (25): GNS, AGER, MED13, LRCOL1, SH2B2, CSKMT, NFKBIB, CLU, NGDN, USP12, MYOM2, CCDC91, ZNF431, SLC43A2, TMX3, C12orf76, PLPP3, SLC35E2B, NAIP, CCNT1, ZNF217, GALK2, UBXN11, NATD1, KIAA2013

Column: pcbi.1010761.s009.xlsx-Endo_GEMs-V3263
Genes (25): LAMA4, ZFYVE27, TOP3B, NBAS, ATXN7, GPATCH2L, MX2, IKZF5, ZNF559, DDIT4, SLCO4A1, MIDN, NIPBL, RRN3, EPS15L1, RAB12, HIPK1, NCKAP5L, CPNE2, ZBTB14, RAB33B, TBPL1, TRAF3, LFNG, MAN2B1

Column: pcbi.1010761.s009.xlsx-Endo_GEMs-V3264
Genes (26): ZNF500, ARHGAP12, LAYN, SLC6A6, HIPK2, CHMP7, ZBTB41, CYTL1, BRWD3, MED15, SMAD1, PIGM, COL13A1, BTBD7, CCDC18, ASPM, BLOC1S6, ZBED4, LRRC8C, COX18, METTL18, C21orf91, SLC24A1, LYRM9, PAXBP1, RC3H1

Column: pcbi.1010761.s009.xlsx-Endo_GEMs-V3265
Genes (25): C1orf21, ACE, SLC2A3, FBXO33, LRRC2, NUFIP2, S100P, CXCL11, NPC1, GRN, ZFYVE28, ARL14EP, KBTBD11, PEAR1, UBR5, BCL2L1, C2CD5, GRB10, STC1, VPS26B, MAPDA, ATOSB, NACC2, ATG16L1, SERP2

Column: pcbi.1010761.s009.xlsx-Endo_GEMs-V3266
Genes (25): KCTD12, HDAC10, GTF2H2C, IRS2, SLC71A2, SESN1, H2AC6, NEMP2, ZC3H4, SNCA, AVL9, DCP2, USP28, CALD1, DTNBP1, RP2, TMEM33, SAP30, GPATCH1, ARSG, C3orf62, CDK17, TOP3B, F2RL3, TRIB2

Column: pcbi.1010761.s009.xlsx-Endo_GEMs-V3267
Genes (26): SYNGR1, CENPC, ZSWIM9, FNIP2, C1orf21, SPRR1B, ZNF480, MSL1, METTL16, PIDD1, HSD17B7, PTCD3, DTX3L, NAGA, PPP1R9B, SLC26A2, ZNF740, RPRD2, MT1F, ZNF420, RNF44, RASSF3, AKAP17A, HES4, TBC1D4, IL4I1

Column: pcbi.1010761.s009.xlsx-Endo_GEMs-V3268
Genes (24): WWTR1, TMEM260, SENP7, DUSP14, SERPINE1, NSMAF, ARIH1, SUPV3L1, ULK1, NUDT16, SARM1, CSAD, CCN2, CCNT2, KDM7A, PMP22, UBXN2B, FGR, MIDEAS, GATA2, ADPRH, ATP2B4, FRAT2, SOS2

Column: pcbi.1010761.s009.xlsx-Endo_GEMs-V3269
Genes (27): RAB4B, PDPN, ANKRD27, FBXL17, C5AR2, FAM53B, TNFAIP2, FAM221A, ZNF316, ABCG1, ARL8B, WASHC4, MACC1, SLC27A3, MAP3K5, MTO1, GDPGP1, PIK3CA, CRLF3, BRD1, ATXN7, ARHGAP18, CLDND2, UTY, ATG2A, CPQ, MKLN1

Column: pcbi.1010761.s009.xlsx-Endo_GEMs-V3270
Genes (26): CCL7, AP3M1, PLXND1, TUBB6, TAL1, TLE3, CHERP, NSUN3, DCAF16, STARD3, HOXB2, ZNF276, ITGA9, SULT1A1, MYO7A, TCOF1, MED15, XPO1, EHMT2, COL4A1, ZBTB22, POLK, SMAD5, IFI44, GMEB1, GPR183

Column: pcbi.1010761.s009.xlsx-Endo_GEMs-V3271
Genes (24): DHX38, MDK, TRIM33, CCN2, SCAMP1, LDLRAD4, ATXN7L1, RNFT1, C2orf69, CACNA1A, CNOT8, KBTBD2, PIAS2, ARHGEF15, HIPK3, VIRMA, HINFP, ASPSCR1, AGO1, POFUT4, JADE1, TMEM229B, NOL10, TRAPPC2

Column: pcbi.1010761.s009.xlsx-Endo_GEMs-V3272
Genes (29): MICAL3, FCF1, BAHD1, MED13L, ATP6V1B2, STARD9, ZNF225, SPG11, STC1, CD34, GLMN, CAVIN2, MRE11, THBD, ARID4A, TMEM127, CWF19L1, STRIP1, RASD1, MAPK11, LYG2, PLOD2, MCRIP2, DYNC1LI2, CLEC16A, AMDHD2, ZNF136, FBRSL1, ZNF551

Column: pcbi.1010761.s009.xlsx-Endo_GEMs-V3273
Genes (25): PUM2, RBM14, ANKRD44, ASB8, POMT1, ARHGAP29, TGFBRAP1, RBM10, ISG20, SNRNP48, ZDHHC6, ZNF790, SRPX, IVNS1ABP, ZNF335, SAMTOR, INSIG1, GOLPH3, ZCCHC2, PIAS2, ATP6V1A, ZNF345, MLLT10, RNF214, CRTC3

Column: pcbi.1010761.s009.xlsx-Endo_GEMs-V3274
Genes (28): BCL6, KIFC2, ATP6V0A2, GRAMD1B, TADA2B, CD4, PDGFB, DHX8, MILR1, USP53, THEM4, POLR1F, ATP6V0A1, FOXK1, HMBOX1, SLC27A2, DAGLB, TSPAN5, TSLIG3C, FLOT2, DGCR2, NPEPL1, USPL1, TMEM170A, MPZL3, PPP6R2, AGO2, CLSTN1

Column: pcbi.1010761.s009.xlsx-Endo_GEMs-V3275
Genes (23): DZIP3, EFNA5, MAP3K7CL, SLC40A1, PNPLA2, MAP1LC3A, ENO3, APOL3, KIAA0040, LRP2BP, GSTP1, JDP2, NRP1, SCG5, WDR5B, TRAPPC5, LRRC14, CEACAM1, AQP3, NINL, ZNF500, XRRA1, CMPK2

Column: pcbi.1010761.s009.xlsx-Endo_GEMs-V3276
Genes (28): ATMIN, CYB561D1, CTSB, CSF1, ADAMTS1, SFXN5, TRAPPC11, SLC36A4, DIAPH2, LACTB, SHPRH, FAM110D, RGS1, SLC5A3, SRF, ITGA6, POGLUT1, PRCD, DTNBP1, SLC43A2, VIPR2, CEP290, ZNF567, FBRSL1, CMTR1, TMSB15B, CD40, VTI1A

Column: pcbi.1010761.s009.xlsx-Endo_GEMs-V3277
Genes (24): POGZ, RAB31, PHC1, WASHC4, IDE, IFFO1, SUZ12, NLRP3, QTMAN, ZC2HC1C, DHX30, TMEM204, SETDB1, DDX19A, TMX3, AFF1, CBLL1, MSI2, SH3YL1, PSPC1, TYMP, MTMR1, KIAA0232, DIAPH2

Column: pcbi.1010761.s009.xlsx-Endo_GEMs-V3278
Genes (27): MXRA5, WDFY3, EEF1G, CNEP1R1, HBEGF, TNK2, MKNK1, PAN3, STXBP4, UBXN2A, FLCN, FHOD1, RABGAP1, DAPP1, MLLT10, TMEM33, SIPA1L1, PRMT2IP, DCTN4, IRAG2, HES1, GATA2, LRRC8C, JAG1, CTDSPL2, ABCA5, ZNF251

Column: pcbi.1010761.s009.xlsx-Endo_GEMs-V3279
Genes (25): PTPRN2, ECM1, DBT, STIM1, IGFLR1, AHR, FAM43A, LEPR, SLC16A4, LAMA4, FOXO1, ZNF775, AK9, APP, CD40, LSR, MMP14, COLEC12, WDR82, ZDHHC21, ZFP82, GPX1, GGT5, PIK3R3, KLHL2

Column: pcbi.1010761.s009.xlsx-Endo_GEMs-V3280
Genes (26): LMNB1, NLK, DTNBP1, TRIP12, DICER1, SUN1, TUG1, GSAP, NPAT, EVI5, CTTN, BST1, SLFN12, MMP11, AKT2, GIGYF1, TPM2, XPO6, TCF20, CENATAC, TUBD1, CDKN2D, SLC35A1, DNAH1, ARAP2, NKD2

Column: pcbi.1010761.s009.xlsx-Endo_GEMs-V3281
Genes (25): STRN4, BBIP1, ULK4, MCM9, RCOR1, CDAN1, FMNL3, ZNF76, CTBP2, OXNAD1, SLC2A4RG, SMG5, DYNC2I1, INPP5F, MMRN2, SLC16A7, ARAP3, DDHD1, TNKS2, APOL3, ETV1, CASC3, CAMK1, GPR68, EBLN2

Column: pcbi.1010761.s009.xlsx-Endo_GEMs-V3282
Genes (26): ZNHIT6, CAPG, ITIH5, USP33, UHRF2, RAB9A, MANBA, ARHGEF7, CLCN7, LILRB4, CLIP4, TSPAN4, NIPBL, RBBP5, KLHL20, LYPLAL1, LCORL, EAF1, IL17A, SRPX, PGM2L1, SPIDR, PUM2, MMAA, SPOPL, NEU3

Column: pcbi.1010761.s009.xlsx-Endo_GEMs-V3283
Genes (26): BDP1, NRAS, DDX10, GSTM3, TMUB2, PRRC2A, VWA5A, MICA, GDF15, ZCCHC18, FBXO28, LIM2, RNF111, NFX1, CALCRL, PIDD1, CTSL, PARP6, CCDC88A, PDE6B, UBXN2A, PTTG1, DCP1B, BLM, GALNT6, KPNA5

Column: pcbi.1010761.s009.xlsx-Endo_GEMs-V3284
Genes (27): ST3GAL1, ZNF84, MTMR9, VPS41, SDE2, CEPT1, BCL2L11, C2CD4B, FLCN, ZMYM3, CFL2, HIPK1, PEX39, IGFBP3, ZNF891, SCAMP4, RARA, KRIT1, RABL2B, WDFY4, BRF1, CAPS, CORO1C, NCOA6, MON2, PRKAA1, CUL4B

Column: pcbi.1010761.s009.xlsx-Endo_GEMs-V3285
Genes (26): MMD, NFIL3, SUPT3H, CD14, PECAM1, EPC2, GTF2H2, DENND11, ATP8B2, ZNF7, NEK9, ZNF169, ATG13, TRAFD1, RHCG, HIC2, ZNF10, CCNT2, LTO1, ANKS3, TRRAP, ABCD4, TRIM21, NGDN, CDK17, RUNX1

Column: pcbi.1010761.s009.xlsx-Endo_GEMs-V3286
Genes (28): DHX58, BEX4, STRBP, GRB10, C2CD4B, ITGA5, GZMA, RETREG3, CCL21, LMOD3, RASGEF1B, TMEM273, FOXO1, RFWD3, SLFN11, CCP110, N4BP2, TPM2, CLIC5, CYTL1, RPS3, ALKBH6, BTN2A1, RDH5, NEMP2, MAP9, CEP170, CDA

Column: pcbi.1010761.s009.xlsx-Endo_GEMs-V3287
Genes (29): YTHDF3, GK5, SLC35E2B, SBNO1, TRMT6, ITFG2, PRXL2A, TLR6, KLF4, ZNF101, RAB11FIP1, KIAA1328, ZSCAN12, BROX, ZNF148, MTERF1, CNFN, UBE2Q1, LRRC14, COL3A1, CMC1, WDR48, TP53INP2, CCDC82, SCAI, PRKAA1, SCAF8, TAF3, ZNF180

Column: pcbi.1010761.s009.xlsx-Endo_GEMs-V3288
Genes (27): ANKRD52, IPMK, HOXD8, MALL, PRKAA1, DDX10, TRIM39, SGMS1, CCDC18, ASAP1, CRIM1, TTPAL, EEF1G, COL6A2, DCUN1D1, SERP2, PLXNA3, RALGAPA1, BNIP3, PIDD1, TSC22D2, USP49, BLTP1, CCNK, VPS39, RAB13, RESF1

Column: pcbi.1010761.s009.xlsx-Endo_GEMs-V3289
Genes (26): KLHL25, INPPL1, CXXC1, DENND1B, SETD2, KCTD2, ZNF37A, CFAP410, AKR1C3, COQ7, RFX7, AVL9, SZT2, PAPOLG, PABPC1L, SELENOO, WWTR1, D2HGDH, SEMA6A, MEPCE, ZBTB24, ZNF569, NACC2, PLAU, CXorf38, RAB2B

Column: pcbi.1010761.s009.xlsx-Endo_GEMs-V3290
Genes (25): SUPV3L1, SLC35A3, FBXO28, MAP1LC3A, TLR4, ZBTB49, ZNF844, STRADB, TRAFD1, LRRC37B, STK38L, FTL, GNA13, TRIM5, GCLC, KANSL1, MRI1, SBNO1, SNX14, ZNF764, TINAGL1, DENND6A, RTP4, ZNF528, XPO7

Column: pcbi.1010761.s009.xlsx-Endo_GEMs-V3291
Genes (28): RAB21, SESN1, AKAP12, IL32, POU2F1, CEP78, SLC2A3, TAPBPL, RBM48, CTSK, USP20, TBC1D2B, ZNF18, KRT81, ATG9B, F2R, CNPPD1, CBLL1, TUBGCP6, THUMPD1, GABARAPL1, RABL2B, SPNS2, AP1G2, GAPDH, ATXN2, SUCO, PTHLH

Column: pcbi.1010761.s009.xlsx-Endo_GEMs-V3292
Genes (25): IRAK4, CEP350, METTL22, PIAS2, SMIM5, ITCH, LRCH3, SRGAP2B, AEBP2, ZNF440, STAMBPL1, TRIB2, NBAS, UBA1, RHBDF2, ARSA, MAPRE2, CEP290, WDR37, XPO1, ZNF677, GARRE1, PKIG, BBC3, NR4A1

Column: pcbi.1010761.s009.xlsx-Endo_GEMs-V3293
Genes (24): SLC25A35, C3orf62, FABP5, HUWE1, CNBD2, CCNK, UGCG, PEAR1, DIS3, ZNF317, MPRIP, H4C8, IGHMBP2, PRKAR2B, CDH23, UBLCP1, PRKCQ, CDH5, PPP6R2, RND1, CLN8, DLC1, JUP, HYCC2

Column: pcbi.1010761.s009.xlsx-Endo_GEMs-V3294
Genes (24): ARNT, RNF24, LY6K, POLM, MDC1, SCAF8, NDST2, RPS6KC1, HNRNPUL2, LRRC28, TSHZ3, MZF1, NPRL3, SEC24C, ARAP2, ZNF582, EFEMP1, CES2, PDGFB, GAPVD1, GPR146, FKBP4, USF3, XPO6

Column: pcbi.1010761.s009.xlsx-Endo_GEMs-V3295
Genes (27): SESN3, IPMK, ST8SIA4, ZNF652, SMARCD3, SYNPO, ZNF678, CCDC97, RPL7, KLHL9, POLR2M, SLC43A2, SLC5A3, OSBPL5, PHKG2, ZC3H4, ZSCAN9, UBOX5, CD9, DCAF8, NUSAP1, RFX7, SOCS7, KRT5, APOBEC3D, IFNG, TMED5

Column: pcbi.1010761.s009.xlsx-Endo_GEMs-V3296
Genes (21): SLC7A5, COL4A2, THAP7, MTHFR, KLHL8, ETV1, TAL1, ABHD14A, CXCL10, CYBRD1, FAM76A, ZNF234, NPIPB4, KDM7A, PTCD3, POLL, ZNF230, DOCK9, TGFBR3, CAPG, FAABTP

Column: pcbi.1010761.s009.xlsx-Endo_GEMs-V3297
Genes (27): CTSB, NAA40, NKD2, FAM43A, SNX9, GALNT10, UVRAG, MCTP1, SPOPL, HGSNAT, PFN2, LYPLAL1, NR2F2, KLHL8, UBE2G2, GFOD1, SNIP1, KLHDC1, BRCC3, SDC4, RIPK3, TCOF1, GNAQ, SEC23A, DHX40, SLN, KLHL21

Column: pcbi.1010761.s009.xlsx-Endo_GEMs-V3298
Genes (26): ALKBH6, CASP10, FLT4, RHOT1, MTMR10, ZNF770, NFATC2, CCDC14, SLC33A1, GDPD5, ST8SIA4, SERPINH1, CXCL1, CCL7, RNF216, ZNF839, RPL3, JAG2, ATF7IP, MCTP1, INTS6L, ACTR3B, CLSTN3, IFIT2, RCN3, RBM26

Column: pcbi.1010761.s009.xlsx-Endo_GEMs-V3299
Genes (26): NCOA7, PRKAB2, TTL, NCBP3, EPS8, MT1E, DOK3, WAPL, BEST1, CSAD, PURB, SIN3A, PCDH12, ESR2, TASOR, GEMIN7, B4GALT1, MPP1, C1orf56, RAB27A, TRRAP, ZNF44, PPM1D, RXRA, ZNF668, CSGALNACT1

Column: pcbi.1010761.s009.xlsx-Endo_GEMs-V3300
Genes (26): UTY, HMOX1, SLN, EML3, SEC24C, NBPF11, ZNF551, RNF113A, CYB561D1, S100A13, MBTPS1, IRAK1, ACAP3, CD300C, DDHD2, CDYL2, SERTAD3, ZNF587B, PUS10, EXOSC6, ZFP82, EML4, EXOC3, CNOT4, SLC25A38, KSR1

Column: pcbi.1010761.s009.xlsx-Endo_GEMs-V3301
Genes (26): ZNF800, ZKSCAN1, HSPG2, TSLIG2, VPS18, TLNRD1, SGSM2, DHX40, GIMAP5, C1orf174, EAF1, INSIG1, DIP2A, CRTC1, VPS8, MTMR9, DNAJC10, CLSTN1, ZNF77, TSHZ2, TRIM52, PEX6, JARID2, COX7A1, HEATR5B, H1-3

Column: pcbi.1010761.s009.xlsx-Endo_GEMs-V3302
Genes (25): MED23, KLF8, CCNYL1, ZNF587, FGD4, OASL, ZNF708, CD55, TMEM33, SMC1A, ATXN7L3B, DUSP6, C9orf72, GNB5, TMEM273, RCOR3, LGALS8, MAN1C1, HNRNPUL2, SEC16A, ERMAP, SDE2, MTMR6, IL3RA, SPATA13

Column: pcbi.1010761.s009.xlsx-Endo_GEMs-V3303
Genes (27): CFAP410, SCN3B, NOL10, SYP, DISC1, SHROOM1, PIAS2, BEX5, CDK5RAP1, RGP1, POMT1, E2F5, CD34, SNN, CXCR6, ALDH1A3, ATP8A1, INSR, AP5Z1, CRLF3, SEMA6B, DSP, PIK3R1, NAALADL1, FBXO21, MFGE8, POM121C

Column: pcbi.1010761.s009.xlsx-Endo_GEMs-V3304
Genes (21): PMCH, PLCB1, COL4A2, KMT5B, PEX6, RGS16, VIRMA, TTN, TSGA10, CXCL12, EXTL3, WIPF2, CHM, RPP21, CENPL, CYYR1, MEPCE, RASA3, NR2C1, SH2B1, DENND1A

Column: pcbi.1010761.s009.xlsx-Endo_GEMs-V3305
Genes (25): KDM3B, EDN1, AXIN1, DCAF15, SRCAP, IFRD1, RHOQ, SGTB, CIDEB, UNKL, ANKRD27, CLOCK, WWP1, EPAS1, ZNF254, RANGRF, MRPL10, AGO3, TSLIG2, FOXO1, ZBTB33, TSLIG3B, SGPP1, THSD1, A2M

Column: pcbi.1010761.s009.xlsx-Endo_GEMs-V3306
Genes (26): ANKFY1, FOSB, PTER, MPP7, NFAT5, TPK1, S100A8, H2AC20, MDM4, FAM91A1, UCHL1, MAML3, ZNF169, ZNF407, SLC25A40, INPP4A, TUT7, S1PR1, TMEM209, TFCP2, ALDH1A3, CLDND2, GPX1, FCER1G, MX1, ZNF766

Column: pcbi.1010761.s009.xlsx-Endo_GEMs-V3307
Genes (25): GGA3, CCPG1, CSTA, NACA2, RIF1, IRF9, ZNF611, STAT2, ST8SIA1, SQLE, INTS8, PITPNC1, SPIN2B, FBXO9, SERPINE1, STRADB, RAPGEF3, ADAMTS4, RHPN1, STRN, RAB13, C20orf204, ATM, TOR1AIP1, CHD3

Column: pcbi.1010761.s009.xlsx-Endo_GEMs-V3308
Genes (24): FBRSL1, SCO2, WNT5A, SLFN11, RANBP9, LRRC37A2, AARSD1, ZNF586, CXorf65, EZH1, ATXN1, DIS3, FPR3, CPD, CLEC2D, ZNF675, ATOSA, RAB4B, ZDHHC18, HDIP1, NUDT19, SH3BGRL2, YLPM1, RASA1

Column: pcbi.1010761.s009.xlsx-Endo_GEMs-V3309
Genes (29): PIK3CA, SLC30A1, ASB1, ZNF264, ZNF544, SLF1, CSNK1G3, ZNF668, MT1G, USP18, ABCC10, KDM6A, CCNT2, GIMAP6, HSH2D, ZNF562, ZMAT1, KMT2C, HERC6, ZNF780B, VCPIP1, PIGN, FASLG, CCDC159, LENG1, PPM1K, ZNF510, NADK, PBXIP1

Column: pcbi.1010761.s009.xlsx-Endo_GEMs-V3310
Genes (28): BNIP3L, RC3H2, XBP1, PPP1R16B, MCOLN1, NAMPT, NRGN, ADGRF1, ARMH3, PECR, VEZF1, ZNF790, ACAT1, FBXL5, ZNF84, NUAK2, FLVCR2, DLG4, TK2, ZNF671, KIN, TNRC6A, TESC, THBS1, MMAA, EIF3C, RXRB, SLC60A2

Column: pcbi.1010761.s009.xlsx-Endo_GEMs-V3311
Genes (26): PREPL, GDAP2, TBCD, SH2D3A, ST8SIA1, CALCRL, ACOX1, MTHFSD, MSR1, ARHGEF26, ABRAXAS1, B3GALT4, SMYD4, SMARCA2, TPM2, NAA40, EDRF1, CDA, NUP153, ATM, ADGRF5, ELP2, DMXL2, RORA, ZNF583, VWA1

Column: pcbi.1010761.s009.xlsx-Endo_GEMs-V3312
Genes (27): RPS6KC1, GCA, OSBPL7, CDKAL1, BTN3A3, MANBA, SENP6, SHPRH, CPT1A, BLOC1S3, ANGEL2, GSK3B, TMEM192, TGM1, NIPBL, EMP2, MAP2K7, ZFP30, CDK12, DYNLL2, INSR, GJA4, MIA3, POLG2, GDPD5, ZCWPW1, UBE2W

Column: pcbi.1010761.s009.xlsx-Endo_GEMs-V3313
Genes (23): PAPOLG, FBXO32, GMCL1, MAU2, ANKRD52, PTCH1, NUDT16, ACSL6, ABAT, ZBTB1, ZNF148, TRIM8, SFMBT2, SYCE1L, TMEM245, OCLN, MLKL, NAAA, LRP2BP, YBEY, SPTLC2, FAM76B, SDC4

Column: pcbi.1010761.s009.xlsx-Endo_GEMs-V3314
Genes (26): LST1, AMZ1, NBPF20, NSMAF, CHORDC1, TOPORS, MKNK1, ZC3H6, KDM3A, MAP3K7, FAM174B, ARHGAP1, UVSSA, HDAC7, GGT1, CTSK, ATP5MGL, LAMC1, COL6A1, BRF1, C2orf76, TTYH3, ZNF875, GFOD1, ZNF16, PHLDA1

Column: pcbi.1010761.s009.xlsx-Endo_GEMs-V3315
Genes (27): CEP350, SERF1A, AKAP8L, NLRC5, ANKRD28, MITF, KLHL27, MBD3, ESCO1, SLC27A3, FDCSP, MAPK8IP3, APMAP, CTBS, SIN3A, TCF7L2, TFEB, RNF216, TMED5, CLEC11A, RABGEF1, COL5A2, PTER, MIDEAS, RPUSD2, PLVAP, GSAP

Column: pcbi.1010761.s009.xlsx-Endo_GEMs-V3316
Genes (25): AKAP8L, FMR1, SLC9A9, CFD, TBC1D9, ARRDC3, AKTIP, SNX29, LTC4S, FBXW8, RCAN1, CYP2R1, STK38, NOTCH1, SMPD3, PANK2, BAMBI, CRTC3, BCL3, TVP23C, BATF3, CCDC144A, MMEL1, ZNF316, TMCC3

Column: pcbi.1010761.s009.xlsx-Endo_GEMs-V3317
Genes (28): NBEAL2, SMAD5, DUSP28, RBM10, METTL3, DPP8, ZRANB1, FOLR3, PTCH1, ZNF324, SC5D, NCOA4, CCDC88A, PNP, ZNF92, MYBL1, IREB2, GUCY1A1, MTMR9, MANBA, ZFP14, AGO2, VCPKMT, ADAMTS9, IRF7, ZNF274, TMEM176B, RARRES2

Column: pcbi.1010761.s009.xlsx-Endo_GEMs-V3318
Genes (25): SPAST, NUDT17, FBXO34, ZNF211, RHPN1, CAPN12, KLC1, IDE, SGTB, DDX60L, CDCA7, BCL9L, HELZ2, HCFC1, GXYLT1, MANBA, SCAF4, THAP5, RAI14, ZNF445, SP140L, ZBTB18, LDLRAD4, GGT5, RPUSD2

Column: pcbi.1010761.s009.xlsx-Endo_GEMs-V3319
Genes (27): BTK, THAP7, ZNF18, EMSY, ZNF25, ADPRH, TAPT1, ZNF441, SEPSECS, ZNF251, MANBA, PLIN2, C2orf76, PDP2, ADGRL4, GIMAP6, KRT19, TBCCD1, MAP3K3, WDR44, ZNF248, DGKE, ACVRL1, NFATC2, RAB24, TMEM65, PHF8

Column: pcbi.1010761.s009.xlsx-Endo_GEMs-V3320
Genes (26): CHFR, RFXAP, FBN1, METTL22, OGG1, PPM1D, CD9, RNF138, MAP4K4, RSKR, PPP4R3B, HLX, WAPL, GNG8, RFX5, TULP4, LAMB2, POLR3E, SEMA6B, GABBR1, USP9X, KDM5C, ZNF740, FXYD3, ZNF814, SERINC5

Column: pcbi.1010761.s009.xlsx-Endo_GEMs-V3321
Genes (27): MILR1, FBXO31, LMNA, IGFBP6, L1TD1, TBC1D5, S100A6, CNOT9, SEC24D, ZNF169, TYK2, ASGR1, AP3M2, DBF4B, ZNF891, MCPH1, NSF, ZBTB34, TRPM7, CCDC50, NUDT19, IFIT2, ACCS, RCAN1, GPHRB, KYNU, PODXL

Column: pcbi.1010761.s009.xlsx-Endo_GEMs-V3322
Genes (27): THAP2, TRAPPC5, SH2B1, ANKHD1, ABHD13, HBEGF, ATP9B, FEM1C, GFOD1, MEMO1, CD200, PAK1, IRF9, CXCL1, ATP6V1A, IRAK3, PRDX1, TTC21A, KIF3A, ARMCX5, B3GALT4, HECTD4, BORCS6, KIF21B, PTCH1, SNX9, KCNK5

Column: pcbi.1010761.s009.xlsx-Endo_GEMs-V3323
Genes (28): NFYA, PPP1R21, UBR2, ZFX, HEATR3, FLCN, NPL, GAB1, NAA30, ST6GALNAC3, KRABD2, ID2, ZNF33A, DHFR2, RASSF4, BBS9, YJEFN3, CBR4, DENND6B, PREPL, GNA13, LRCOL1, SGMS2, ZNF682, CYB561D1, PLAT, SPOP, DRAM1

Column: pcbi.1010761.s009.xlsx-Endo_GEMs-V3324
Genes (28): CLMB, IRF9, ZNF44, CDKAL1, TBC1D9, ADA, ATF7IP2, KLHDC10, SMC1A, RIMKLB, FRS3, F8, ALG6, ZFP62, ACYP2, CA2, NCOA7, R3HDM2, OTUD3, NDRG2, TAS2R4, SETD5, MPZL2, SLC16A13, SLC39A9, FCSK, MEF2C, SSBP3

Column: pcbi.1010761.s009.xlsx-Endo_GEMs-V3325
Genes (23): MEMO1, TPPP3, ATP10D, PPP3CB, MT1G, LGALS1, MRNIP, PRDM8, TMEM255B, CLU, NCOA6, TMEM116, DTX3L, GLYR1, OXSR1, SPTLC2, RGP1, MICB, GSR, PATL1, PHKB, SOD2, MCTP1

Column: pcbi.1010761.s009.xlsx-Endo_GEMs-V3326
Genes (27): NCOA6, ZNF335, CYYR1, ENDOV, ZNF570, IKBKB, SMPD1, MLLT10, UPP1, VCAN, KANSL1, TMEM273, PIAS2, GTPBP2, UBE2V1, MKLN1, UVRAG, PUM1, RDH10, SCX, P2RX7, LYN, TMEM106B, DNAJC5, HSPA2, ZNF182, HYCC1

Column: pcbi.1010761.s009.xlsx-Endo_GEMs-V3327
Genes (25): ATP2B1, FBLN2, STXBP3, RASA4, ALG12, DGKA, NEXN, PRSS23, TPK1, IPO8, ZSWIM6, STC2, FNDC3B, CWC22, EXD3, IST1, TRIQK, JOSD1, ANO6, MAN1A1, RASSF2, CEP135, HEATR1, OPA1, WASHC1

Column: pcbi.1010761.s009.xlsx-Endo_GEMs-V3328
Genes (22): MIA2, SPATA13, ASPHD2, DLG4, PDGFRL, SLC12A6, TTC38, ST6GAL1, BMAL1, MSH3, FASTKD5, OAS3, PRKCQ, EHF, GALNT2, ZBTB18, POGLUT1, HEXD, HECTD4, ZNF266, TSHZ1, H2AX

Column: pcbi.1010761.s009.xlsx-Endo_GEMs-V3329
Genes (26): PANK3, DHX58, SLC35A1, TTC38, MYCT1, SCN9A, ZBTB43, DENND1B, TXNDC16, TTLL3, MGRN1, ZNF467, ZNF84, VPS26B, ZSWIM4, CENPC, CREBZF, DUS2, ZNF669, XBP1, TEPSIN, C2CD5, CAMK1, MAP3K10, FGFBP3, TMX3

Column: pcbi.1010761.s009.xlsx-Endo_GEMs-V3330
Genes (24): ODAPH, TXNDC11, B3GNT5, KCNE3, AP3S2, TBC1D14, ZCCHC24, ABCC10, BBC3, ELMOD3, SMAD9, BCL2L1, FBXO38, UAP1, REC8, MLXIP, DPT, WDR89, MORC3, NMT2, NAA25, OAS3, PCDH1, MKNK2

Column: pcbi.1010761.s009.xlsx-Endo_GEMs-V3331
Genes (26): NACA2, ALS2, EED, DICER1, ABCB7, ZNF395, RPS6KA4, UCN, ZSCAN18, C3orf38, ARHGAP17, PPP1R9B, TM4SF18, ARHGEF6, METRNL, CSTB, ATP2B4, ZNF397, COG2, USP28, ZNF577, TUBA1B, ADGRF5, CXXC5, STK32C, UBE4B

Column: pcbi.1010761.s009.xlsx-Endo_GEMs-V3332
Genes (27): ASGR1, MOSPD2, WDR54, ST6GALNAC3, AGO4, MAD2L1, ACTR3B, GCC1, MAP2K7, ITPRIP, MTO1, KMT2C, MIS18BP1, SIPA1L1, TBK1, CSGALNACT1, ADAMTS5, BCL6, MGST1, F5, ZNF775, RNF169, ARIH1, CALHM2, MIDN, ARMC8, RNF168

Column: pcbi.1010761.s009.xlsx-Endo_GEMs-V3333
Genes (26): ANKMY1, CLDN15, TNFRSF9, MARK2, TBK1, ANKRD28, LMBRD2, NPLOC4, UBE2S, VWA5A, SYT11, ASB8, CEP162, RHBDF2, PYROXD2, TARBP1, FHL1, SNX29, LIMA1, CRKL, SNX27, NFX1, GDF10, SESN2, CCDC180, ADNP

Column: pcbi.1010761.s009.xlsx-Endo_GEMs-V3334
Genes (27): SERINC2, NPRL3, UPP1, ZBTB1, DZIP3, TTF1, CARMIL2, GMEB2, DUSP14, CCDC71L, INTS15, CREB5, TACC3, S1PR2, MED1, RAB3D, GPR137B, ARSA, PTAFR, MCPH1, TXNDC16, KRIT1, KLHDC10, TRRAP, SYCE1L, GALNT10, PACSIN1

Column: pcbi.1010761.s009.xlsx-Endo_GEMs-V3335
Genes (26): F3, ZNF707, KLHDC10, EXOG, MEST, FBXO42, PRMT9, CRCT1, SUGP2, DOT1L, CLIC5, SH3BP2, MSI2, MPRIP, RBM41, CCDC142, DSE, ITIH5, ETV3, ZSWIM6, ZNF230, NR5A2, LYN, SYNJ2BP, EPS15L1, MAN2B2

Column: pcbi.1010761.s009.xlsx-Endo_GEMs-V3336
Genes (26): MAN2A1, EDN1, AK5, PANK4, PLAGL2, CLEC16A, SFXN3, ABHD5, TRIB3, RAF1, ESM1, LYRM9, GHRL, RBM22, CUTC, DIAPH2, RAB29, NBPF10, SETD6, RRP12, KANSL1, TOB2, KLHL3, TNFSF10, ERMP1, TRPM7

Column: pcbi.1010761.s009.xlsx-Endo_GEMs-V3337
Genes (24): NAA40, AASDH, KHDC4, TK2, RGS16, VPS39, PBRM1, PGPEP1, ZNF592, DZIP3, SLC35A3, MCM5, COL6A2, IER5, ZNF707, PCNX1, TLNRD1, EHMT2, DYNC1LI2, ZNF747, CD248, MAP3K3, COL6A1, LRRC8C

Column: pcbi.1010761.s009.xlsx-Endo_GEMs-V3338
Genes (26): APOBEC3A, MX1, VHL, BMPR2, CUX1, INTS15, CAMK1, INO80B, TCF4, RETREG1, RP9, TAB3, ADAMTS4, COL6A1, TPPP3, NPEPPS, DCAF15, WBP1, FXYD1, PPP1R12C, ADAT1, ZNF554, TSHZ2, CYBRD1, KCNK6, ABCC1

Column: pcbi.1010761.s009.xlsx-Endo_GEMs-V3339
Genes (26): ZNRF1, CALCOCO1, DHX8, FAM199X, SQLE, TVP23C, HDAC7, ZNF354B, DCAF5, CSF2RB, STIM2, FLT4, CABP4, ZNF766, FLVCR2, TBP, NAF1, PKN2, ZNF880, ARHGEF3, F8A3, SPTBN1, ZNF263, LAG3, GAK, NUDT16

Column: pcbi.1010761.s009.xlsx-Endo_GEMs-V3340
Genes (23): PROCA1, ZDHHC21, RFNG, KIR2DL4, ALDOC, ARL4A, MDM2, PHF12, ZSCAN5A, BAG5, PCNX1, BBIP1, CSRP2, PIK3C3, PTP4A3, C15orf40, ZNF18, ARHGEF11, ZBTB21, FNDC3B, CDH13, THBD, LRRC37B

Column: pcbi.1010761.s009.xlsx-Endo_GEMs-V3341
Genes (26): ITGB2, MIGA2, DAB2, ZBTB32, ENGASE, GABPA, C3orf62, VPS37B, CNOT10, FAABTP, SLC30A7, AGPAT3, MAPDA, NBR1, KLHL9, RGS16, ZNF75A, IER5L, DENND5A, ATR, AUTS2, TBCD, TCF20, SCAF8, NIN, BCAT1

Column: pcbi.1010761.s009.xlsx-Endo_GEMs-V3342
Genes (28): TNFAIP6, LRRC14, NOL9, ZNF184, ST6GALNAC6, GBP5, CSRP2, TMEM107, NAB1, VTI1A, DLL4, UBE4B, CGRRF1, PXN, KIF2A, CD70, PEX39, WDR26, COL1A2, WNT5A, ANKRD36, TLE1, TSGA10, IRGQ, ZDHHC7, CDH13, ZBTB1, CASD1

Column: pcbi.1010761.s009.xlsx-Endo_GEMs-V3343
Genes (25): GOLPH3, NAAA, CCDC102B, TMEM204, SLF2, SNAPC1, ADGRG3, ZMYM3, ABCB10, ECD, RNF220, ADCK1, MVD, SERPINB8, SPSB2, KRIT1, DNMT3A, PREPL, PPM1M, RAB21, HACD1, LY6G5C, NUAK1, BDKRB2, CXXC5

Column: pcbi.1010761.s009.xlsx-Endo_GEMs-V3344
Genes (28): RBM12B, CDC42EP4, NAP1L5, ASAP1, MZF1, ADM5, AHR, LTB, USP20, ZFR, SOAT1, SRGAP2C, C1orf21, SLC25A26, PPP1R12B, UPF3B, SIRAL2, LRRC37B, CRY1, DIP2B, DPF3, SGMS2, TMEM161B, CLIC3, DNAAF1, RASGRP3, ALG11, TMEM80

Column: pcbi.1010761.s009.xlsx-Endo_GEMs-V3345
Genes (26): TRMT6, RASD1, MED13, FAM221A, ZNF586, LZTR1, DUSP16, IQCB1, CDKAL1, RDH13, CD83, RHPN1, LYL1, USP33, NEK7, DHX8, CD200, CR2, SCAPER, LPCAT1, BCLAF3, PHTF1, ZC3H10, LIPT1, MRTFB, TCEANC2

Column: pcbi.1010761.s009.xlsx-Endo_GEMs-V3346
Genes (26): FADS3, CRIM1, GRAP2, INO80D, ACP6, IFIT2, PIK3C3, MVB12B, USP10, GOLGA4, SRCAP, PDP2, SAA2, MALT1, ANKH, ANGEL2, DNAJC10, WDR59, TINAGL1, ZNF526, POU2AF1, FEZ1, DHX34, R3HDM2, FNDC3B, RNASE1

Column: pcbi.1010761.s009.xlsx-Endo_GEMs-V3347
Genes (28): CDYL2, CIPC, MPHOSPH9, DMAC2L, CENPV, FBXO21, VMAC, CXCL13, KRT6B, PRKCE, BPGM, TFEB, OTUD1, NKRF, OTUD7B, KCTD12, SZT2, MKNK2, ZNF136, PBX4, SATB1, TIA1, CSTB, LILRB4, UBR3, CFAP20, ESF1, EMILIN1

Column: pcbi.1010761.s009.xlsx-Endo_GEMs-V3348
Genes (28): COL8A1, OBI1, TASOR2, CNN3, NPRL3, THEM4, CCDC14, LRRN3, ZNF385D, RAD51B, SNX18, IQCB1, WDR27, FBXO48, SIN3B, ORC4, MED26, ZDHHC6, SHPRH, HPS4, SLC25A26, PROSER1, CRIM1, FN1, ENO2, TMEM45A, ADTRP, CRYZL1

Column: pcbi.1010761.s009.xlsx-Endo_GEMs-V3349
Genes (24): HAUS3, NUP107, NUP153, TM6SF1, PLPP3, WARS1, GTF2H2C, STARD4, SAMD9L, STX16, NBPF14, VPS8, NBEAL2, NLRP12, PPIC, TAF1A, MKNK2, MPHOSPH9, CMTR2, SETD7, PXDN, HAMP, SDC2, CD14

Column: pcbi.1010761.s009.xlsx-Endo_GEMs-V3350
Genes (27): ZNF426, PTPN9, MAP4K2, NSMAF, H2AC20, MAPKAPK2, ATP1B3, FAM117A, TOGARAM1, CLMN, MYB, MFAP2, SLC16A7, SORL1, ZNF292, ATG16L1, PPP6R2, MTMR3, RASA1, PI4KB, HSP90AA1, PNPLA6, KLHL17, JAK3, SLC38A7, CCL4, PHKG2

Column: pcbi.1010761.s009.xlsx-Endo_GEMs-V3351
Genes (29): RPS6KA5, CERK, MTHFR, ARHGAP12, BAZ2B, MAN1A1, TTLL3, PDPR, ZNF507, GBA2, MTMR10, MAP2K6, STK32C, ZNF18, LYVE1, PEAR1, ZNF331, ALG12, MYO1F, GPX3, CAV2, PPM1M, NDOR1, FLCN, PNPLA2, BKGD, PRR4, ASAH1, MIA3

Column: pcbi.1010761.s009.xlsx-Endo_GEMs-V3352
Genes (25): IGLL5, LDLR, SERTAD2, TMEM63A, SFI1, TET2, UBA7, CBLB, RIN3, HVCN1, PIEZO2, MTUS1, GSN, CCPG1, KRT1, ATXN2, ID1, MANBA, CD83, DHX34, NMB, SLC10A7, ABHD17A, POLL, ZNF784

Column: pcbi.1010761.s009.xlsx-Endo_GEMs-V3353
Genes (26): AMDHD2, STRBP, TSC2, BCAT1, DRC12, ITGA5, LEPR, FBXW4, CAVIN1, SERPINB2, RNF169, IPMK, STX3, TGFBR1, SCPEP1, PKIG, TMEM100, MTMR3, WDR59, ZNF587B, TBC1D31, TPP2, CATSPER2, KDM2A, LDB2, NEDD9

Column: pcbi.1010761.s009.xlsx-Endo_GEMs-V3354
Genes (28): PSMA6, ASB8, APOL2, SPOP, ZDHHC6, SMG6, STXBP4, DPY19L3, BCL2L1, STAMBPL1, TTL, SCRN2, GK, ZNF136, PDK4, PKIB, GM2A, FBXL3, FAM174B, PAPOLG, HELB, PALMD, KANSL3, UBXN2A, EPHA2, GTPBP2, PCGF3, KCTD20

Column: pcbi.1010761.s009.xlsx-Endo_GEMs-V3355
Genes (29): COG8, TBC1D14, VPS37B, ARID1B, SENP7, ZXDC, GATAD2B, ADGRF5, TNNT3, NOL9, AK9, ADAT2, ATP13A2, ITPRIP, CORO7, TTC31, NCBP3, MAP4K4, LAMB1, RGS13, MPP7, TRAF3, SECISBP2L, TARS3, ZNF254, LRRC32, METTL22, YJU2B, IL1RAP

Column: pcbi.1010761.s009.xlsx-Endo_GEMs-V3356
Genes (28): CKLF, DIS3, PPP6R2, FOXN2, ABCD1, CD300E, SENP3, PYROXD1, FAM111A, PRKRIP1, ZC2HC1C, KDM3A, PDS5A, H2AC6, FUT4, GOLM2, USP47, SEC23A, OAS2, EMSY, TXNDC16, STXBP3, SELL, CPQ, EXOG, CHIC1, RHPN1, CDKN1C

Column: pcbi.1010761.s009.xlsx-Endo_GEMs-V3357
Genes (28): FYRD1, NUAK2, TRIM41, CNTRL, FBXL3, ZNF562, NUPR1, RLN1, ADA, LEAP2, TMEM164, ZNF264, ACAD8, PIGG, SPAG9, CYB5D1, UQCC5, TUT7, IRF2BP2, URI1, ITGB6, SGSM3, DCN, LEF1, DMTF1, GLYR1, COL4A1, JMY

Column: pcbi.1010761.s009.xlsx-Endo_GEMs-V3358
Genes (26): CLSTN3, TMEM131L, TMPRSS6, TRIM59, CLIC3, ABRAXAS1, RPAP2, ALDH2, PAEP, DDX51, NPTN, SEL1L, PXN, SGPP1, CNPPD1, GIMAP6, CLDN10, ELP2, COG2, EGR3, TRMT13, TOP2B, TBC1D10B, HCAR3, GCNT1, ANO9

Column: pcbi.1010761.s009.xlsx-Endo_GEMs-V3359
Genes (27): NR2F2, CLEC7A, RELL2, RDH11, LEMD3, ABTB3, RNF169, ATAD2B, FBXO3, ICE2, CITED2, MCM7, MTMR10, TNIK, SPIDR, ABHD10, BCO2, ADAM19, SGSH, TRMT10B, SHPRH, SNTB1, MAN1A1, MCTP1, NCOA7, MSRB1, PIK3CD

Column: pcbi.1010761.s009.xlsx-Endo_GEMs-V3360
Genes (23): SERPINI1, ETV1, ST3GAL1, NIN, NLRC5, CORO7, ENG, ETV6, SOX17, U2AF1L4, ZNHIT6, CREB3L2, ZFAND4, TFEB, TEPSIN, MBTPS1, PADI4, PI4KA, KLHDC10, MAN1A1, LRRC69, USP51, LAMB1

Column: pcbi.1010761.s009.xlsx-Endo_GEMs-V3361
Genes (28): ATXN2, PRKX, ZC3H8, SGPP1, ADGRL4, TTC12, BCL6, SNED1, ARAP1, SNTB1, TNFSF12, UGGT1, COL1A2, TMEM120A, AGK, SPNS3, CMC1, KLHL12, PLXDC1, LATS1, RPRD1B, CHUK, DFFB, METTL17, ZFAT, ZNF665, LIMK1, TIRAP

Column: pcbi.1010761.s009.xlsx-Endo_GEMs-V3362
Genes (27): LMTK1, RHOB, UBE2Q1, TCF20, ZNF528, TMEM209, STK24, KANSL2, LPAR6, STXBP5, CENPW, PNPLA6, SYNE2, TSLIG2, CRIM1, RERE, SF3A1, MS4A4A, KAT2B, APOBEC3F, SLC39A10, CAAP1, MBD6, MEF2C, METRNL, LPCAT1, ATF1
